Gene lists read by software from the paper's tables and supplementary files (Rummagene). Names were converted to human gene symbols, whatever the organism studied; row order is not kept.

Genes (36): ABCD3 ABL2 ACE2 AURKB BAX CARMIL1 CTF1 DENND5A DNMBP ENDOU FAM222B FBXL19 G6PC3 GOLGA3 H4C8 INO80 IPO7 JPH3 KDELR1 MEIOC MEOX1 PIH1D1 POLE PTPRN2 REC8 RNASE1 SART3 SH3PXD2A SHMT1 STX1B SUPT7L TOX4 WEE1 WNT10B ZCCHC14 ZNF391
Column: mmc2.xls-Table_S20-Supplementary_Table_20_The_results_of_siRNA_transfection_experiment_of_35_protein_coding_causal_genes

Genes (8): ABCD3 DENND5A FBXL19 G6PC3 KDELR1 PTPRN2 RNASE1 ZNF391
Column: mmc2.xls-Table_S21-Unnamed_1

Paper: PMC10904281 (part 4 of 4)
